Paper: PMC3209446
Gene lists read by software from the paper's tables and supplementary files (Rummagene). Names were converted to human gene symbols, whatever the organism studied; row order is not kept.

Column: 1471-2202-12-103.nxml--Gene
Caption: volume of 30 μl including 3 μl cDNA, 0.5 μM of each primer pair, **1**  PCR amplification primersG3PdHNR1 N-terNR2ANR2BNR2CNR2DNR3ANR3BNR1 C-ter
Genes (6): GRIN2A, GRIN2B, GRIN2C, GRIN2D, GRIN3A, GRIN3B
